Paper: PMC8647366
Gene lists read by software from the paper's tables and supplementary files (Rummagene). Names were converted to human gene symbols, whatever the organism studied; row order is not kept.

Column: 13059_2021_2554_MOESM5_ESM.xlsx-Supplementary_Table4-Table_S4_List_of_differentially_expressed_gene_between_cells
Caption: level among the clusters of cells. The cells lacking edits (Cluster 2) had a 1.**5**  Additional file 5: Table S4. List of differentially expressed gene between cells with full-length or exon5 skipped RACK1 transcript
Genes (175): RPL23 TCEA1 NDUFB3 FMC1 HMGN1 ARL6IP4 HSPE1 SLIRP EMD CCT3 PRDX1 PGD HNRNPA1 TOMM22 MORF4L2 RABL6 RPS5 RBM3 EIF3H SSNA1 OAZ1 BEX4 PSMB7 NUPR1 PGK1 JPT1 EIF5A HMGB3 VDAC2 PRDX2 C1orf35 MED10 FDPS CKB EIF3G ATOX1 PRMT1 PPDPF DEF8 PMAIP1 NUCKS1 WDR77 SELENOM B2M PSMA5 PAXX EIF3K EIF1B MT-ND4L MDK GSTO1 DMKN XBP1 MT-ND3 RPL7 RPL14 RPL12 ALKBH7 KRTCAP2 RPL5 CA2 UPF3B FBL LRRC26 NHP2 H2AX PSMB6 PSMA2 TUBA1B FAM50A CDC20 SELENOW TCEAL8 ETFB ATP5F1B EIF3E VPS72 RPS2 ALDOA METTL26 EIF3F UBE2D2 NPDC1 MT-ND6 GAL RPL24 ATP5MC1 GGCT EIF1 RPL4 RRP7A HLA-A SLC25A6 FTL AIP TKT SELENOH ILF2 IMPDH2 MYC EEF1G SHMT2 INSIG1 PFDN2 RPS3 TMEM14A RPS19 RPSA RUVBL2 SERP1 BAD IFRD1 RPS4X LDHA RACK1 NDUFB7 MT2A PSMB3 RPLP1 SIGIRR FDFT1 FXYD5 EEF1B2 HLA-B ZNF503 RP9 CCT7 ACTG1 EEF2 EGFL7 NDUFAF3 PSMB1 DGCR6L SNU13 EIF5 IDH3G PDLIM1 SLC25A3 HNRNPDL EIF3L RPL22L1 DHRS7 JTB GRINA POLR2L GPX4 ACP1 TSC22D3 CFD NANS MT-ND4 USP1 TIMP1 SLC25A5 PCSK1N CST3 ODAD3 KRT10 FTH1 SELENOK ACAT2 PPIA C1QBP TSPAN6 APOC1 HSPD1 RPLP0 TUBA1C FIBP HINT1 TUFM H4C3 BEX3 PTGES3 TMEM106C
